Paper: PMC8860602
Gene lists read by software from the paper's tables and supplementary files (Rummagene). Names were converted to human gene symbols, whatever the organism studied; row order is not kept.

Column: gkab1300_supplemental_file.docx-5-Replication-dependent_Histones
Caption: Lipofectamine 2000 reagent (Invitrogen). The primer sequences used in these experiments were listed in **Supplementary Table S5**  Click here for additional data file
Genes (37): H4C14, H4C8, H4C2, H4C15, H3-3A, H2BC14, H2BC13, H1-2, H2AC20, H3-5, H3C4, H1-6, H3C14, H3C12, H4C1, H4C12, H2BC21, H3C15, H3C13, H4C5, H3-3B, H2AC15, H1-0, H4C4, H3C6, H2AC13, H2BC17, H2BC18, H1-4, H2AC8, H3C2, H2AC12, H2BC26, H3-4, H4C16, H2BC15, H2AC7
